Paper: PMC11803158
Gene lists read by software from the paper's tables and supplementary files (Rummagene). Names were converted to human gene symbols, whatever the organism studied; row order is not kept.

Column: mmc2.xlsx-Table_S3_-sg1_human_off-targets-Unnamed_10; mmc2.xlsx-Table_S3_-sg1_human_off-targets-Unnamed_11
Genes (35): UPP2, MEF2A, ASTN1, NAGPA, CD55, JSRP1, CRACDL, KNOP1, PCK2, KLHL3, MAML2, RPL11, ABHD3, FAH, EPHB1, UTP25, DDX60L, HBS1L, ANO2, ALOX5AP, GABRB1, TTC27, DMD, MGAM2, RAMACL, LTAP1, IL11RA, POGLUT3, CAMSAP2, DPPA4, DPPA2, USH2A, PER3, UCP2, CTNNA3

Column: mmc2.xlsx-Table_S9_Primers-Agarose_Gel_PCR_RT-qPCR_Sybr_green_primers
Genes (9): USH2A, ABCA4, GLDC, HPRT1, DMD, CCL22, ATM, CEP290, SMN2
